Gene lists read by software from the paper's tables and supplementary files (Rummagene). Names were converted to human gene symbols, whatever the organism studied; row order is not kept.

Genes (10): IL10RA, LIG4, WAS, CD40LG, PIK3CD, CXCR4, CARD11, SLC37A4, CYBB, IKBKG
Column: WJG-27-92.nxml--Gene
Caption: the gene mutations related to the disease. Among 49 patients with mutations, 39 carried IL-**1**  Genotypes of 49 infantile-onset inflammatory bowel disease patientsIL10RAWASIKBKGSLC37A4CYBBCD40LGLIG4CARD11PIK3CDCXCR4

Paper: PMC7789064
